Paper: PMC12042571
Gene lists read by software from the paper's tables and supplementary files (Rummagene). Names were converted to human gene symbols, whatever the organism studied; row order is not kept.

Column: 12957_2025_3755_MOESM1_ESM.xlsx-620_genes-620_cancer-related_genes_in_targeted_panel
Genes (61): ABL1 AKT3 APOL2 ATM B2M BCLAF1 BRD4 CBL CD70 CDK8 CHD4 CUX1 DNAH12 EGFR EPHA2 ERCC1 EWSR1 FANCB FBXW7 FIP1L1 FOXO1 GLI1 GRIN2A H1-4 H3C11 HSP90AB1 IKBKE INSR ITPKB KEL LATS1 MAP3K1 MDM2 MITF MST1R MYOCD NF2 NPM1 OMA1 PAX5 PDSS2 PIK3R1 POLD1 PRKAR1A RAB35 RAD51D REL RPL22 RUNX1 SEPTIN12 SIN3A SMARCA4 SOX17 STAT5B TAF1 TERT TNF TRAF7 U2AF1 XIRP2 YAP1

Column: 12957_2025_3755_MOESM1_ESM.xlsx-620_genes-Unnamed_1
Genes (62): ACO1 ALK AR ATP5F1B B4GALT3 BABAM2 BCOR CCDC120 CD74 CDKN1A CHD8 CRKL CXCR4 DNAJB1 EGR3 EPHA3 ERCC2 EXT1 FANCC FGF19 FLCN FOXP1 GNA11 GSK3B H2BC5 H3C12 ICOSLG IKZF1 INSRR JAK1 KIF5B LATS2 MAP3K13 MDM4 MLH1 MTOR MYOD1 NFE2L2 NRAS OR4A16 PBRM1 PGR PIK3R2 POLE PRKDC RAB40A RAD52 RET RPL5 RXRA SERPINB13 SIRT4 SMARCB1 SOX2 STAT6 TAP1 TET1 TNFAIP3 TRIM23 USP9X XPA YES1

Column: 12957_2025_3755_MOESM1_ESM.xlsx-620_genes-Unnamed_2
Genes (62): ACVR1 ALKBH6 ARAF ATR BAP1 BHMT2 BRIP1 CCDC6 CD79A CDKN1B CHEK1 CRLF2 DAXX DNER EIF1AX EPHA5 ERCC3 EXT2 FANCD2 FGF3 FLG FOXQ1 GNA13 GUSB H3C1 H4C5 ID3 IL10 INTS12 JAK2 KIT LCTL MAP4K3 MECOM MLH3 MUC17 NAB2 NFE2L3 NSD1 OR52N1 PCBP1 PHF6 PIK3R3 POLQ PRX RAC1 RAD54L RFC1 RPP30 RYBP SETBP1 SLC1A3 SMARCD1 SOX9 STK11 TBC1D12 TET2 TNFRSF14 TSC1 VEGFA XPC ZFHX3

Column: 12957_2025_3755_MOESM1_ESM.xlsx-620_genes-Unnamed_3
Genes (62): ACVR1B ALOX12B ARHGAP35 ATRX BARD1 BICC1 BTK CCND1 CD79B CDKN1C CHEK2 COP1 CSF1R DCUN1D1 DNMT1 EIF2S2 EPHA7 ERCC4 EZH1 FANCE FGF4 FLI1 FRMD7 GNAQ H3-3A H3C13 H3C2 IDH1 IL7R IPO7 JAK3 KLF4 LIFR MAPK1 MED12 MORC4 MUTYH NAV3 NFKBIA NTN4 OTUD7A PCNA PHOX2B PIM1 POU2AF1 PTCH1 RAD1 RAD9A RPS15 SACS SETD2 SLC26A3 SMC1A SPEN TBL1XR1 TFE3 TOP1 TSC2 VEZF1 WHR1 XPO1 ZNF180

Column: 12957_2025_3755_MOESM1_ESM.xlsx-620_genes-Unnamed_4
Genes (62): ACVR2A ALPK2 ARID1A AURKA BBC3 BIRC3 C3orf70 CCND2 CDC27 CDKN2A CIC CSF3R DDR2 DNMT3A EIF4A2 EPHB1 ERCC5 EZH2 FANCF FGFBP1 FLT1 FUBP1 GNAS H3-3B H3-4 H3C3 IDH2 ING1 IRF1 JUN KLHL8 LMO1 MAPK3 MED23 MPL MXRA5 NBN NKX2-1 NTRK1 PAK1 PDAP1 PIK3C2G PLCG2 POU2F2 PTEN RAD17 RAF1 RHEB RPS2 SDHA SETDB1 SLC44A3 SMC3 SPOP STK40 TBX3 TGFBR1 TP53 TSHR VHL XRCC1 ZNF471

Column: 12957_2025_3755_MOESM1_ESM.xlsx-620_genes-Unnamed_5
Genes (62): ACVR2B AMER1 ARID1B AURKB BCL10 BLM CALR CCND3 CDC73 CDKN2B CNBD1 CTCF DDX3X DNMT3B EIF4E ELOC EPHB6 ERG EZR FANCG FGFR1 FLT3 FYN GNB1 H3-5 H3C4 HLA-A IFNGR1 INHA IRF4 KDM5A KMT2A LRRK2 MAPK8IP1 MEF2B MPO MYB NBPF1 NKX3-1 NTRK2 PAK5 PDCD1 PIK3C3 PLK2 PPM1D PTPN11 RAD21 RARA RHOA RPS6KA4 SDHAF2 SF3B1 SLC4A5 SMO SRC STX2 TGFBR2 TP53BP1 TSHZ2 VTCN1 XRCC2 ZNF483

Column: 12957_2025_3755_MOESM1_ESM.xlsx-620_genes-Unnamed_6
Genes (62): ADNP ANK3 ARID2 AXIN1 BCL2 BMPR1A CAP2 CCNE1 CDH1 CDKN2C CIMIP2A CNKSR1 CTLA4 DDX5 DOT1L ELF3 EPPK1 ERRFI1 FANCI FGFR2 FLT4 GAPDH GNPTAB H3C6 HDAC1 HLA-B IFNGR2 INHBA IRF6 KDM5C KMT2B MALT1 MAX MEN1 MRE11 MYC NCOA3 NOTCH1 NTRK3 PALB2 PDCD2L PIK3CA PMAIP1 PPP2R1A PTPRD RAD50 RASA1 RICTOR RPS6KB2 SDHB SGK1 SLX4 SND1 SRSF2 SUFU TCF3 TIMM17A TP63 TSHZ3 WASF3 XRCC3 ZNF620

Column: 12957_2025_3755_MOESM1_ESM.xlsx-620_genes-Unnamed_7
Genes (62): ABRAXAS1 AJUBA ANKRD11 ARID5B AXIN2 BCL2L1 BRAF CARD11 CD1D CDK12 CEBPA COL5A1 CTNNB1 DIAPH1 E2F3 EML4 ERBB2 ESR1 FANCL FGFR3 FOXA1 GATA1 GOT1 H3C7 HDAC2 HNF1A IGF1 INPP4A IRS1 KDM6A KMT2C MAP2K1 MBD1 MET MSH2 MYCL NCOR1 NOTCH2 NUP210L PDGFRA PIK3CB PMS1 PPP6C PTPRS RAD51 RB1 RIT1 RPTOR SDHC SH2B3 SMAD2 SNX25 STAG2 SUZ12 TCF7L2 TENT4B TLR4 TPX2 TTLL9 WRN XRCC4 ZNF750

Column: 12957_2025_3755_MOESM1_ESM.xlsx-620_genes-Unnamed_8
Genes (62): AKT1 APC ASXL1 AXL BCL2L11 BRCA1 CASP8 CD274 CDK4 CENPA COL5A3 CUL3 DICER1 EED EP300 ERBB3 ETV1 FANCM FGFR4 FOXA2 GATA2 GPS2 H3C8 HGF HOXB13 IGF1R INPP4B IRS2 KDR KMT2D MAP2K2 MCL1 MGA MSH6 MYCN NEGR1 NOTCH3 NUP93 PDGFRB PIK3CD PMS2 PRDM1 PRKN PTPRT RAD51B RBM10 RNF43 RRM1 SDHD SH2D1A SMAD3 SOCS1 STAT3 SYK TCP11L2 TENT5C TMEM127 TRAF2 TXNDC8 WT1 XRCC5 ZRANB3

Column: 12957_2025_3755_MOESM1_ESM.xlsx-620_genes-Unnamed_9
Genes (62): AKT2 APLNR ASXL2 AZGP1 BCL6 BRCA2 CBFB CD276 CDK6 CEP76 CREBBP CUL4B DIS3 EGFL7 EPCAM ERBB4 ETV6 FANCA FAT1 FH FOXL2 GATA3 GREM1 H1-2 H3C10 HRAS IGF2 INPPL1 ITGB7 KEAP1 KRAS MAP2K4 MDC1 MICAL2 MST1 MYD88 NF1 NOTCH4 ODAM PARP1 PDPK1 PIK3CG PNRC1 PRKACA QKI RAD51C RECQL4 ROS1 RSBN1L SELP SHQ1 SMAD4 SOS1 STAT5A TACC3 TDRD10 TMPRSS2 TRAF3 TYK2 XIAP XRCC6 ZRSR2
